Gene lists read by software from the paper's tables and supplementary files (Rummagene). Names were converted to human gene symbols, whatever the organism studied; row order is not kept.

Genes (12): ALPL BGLAP DMP1 FGF23 GAPDH IBSP MEPE PDPN PHEX SOST TNFRSF11B TNFSF11
Column: v1.xml-Table_2-Unnamed_0

Paper: PMC4733535
